Paper: PMC8476602
Gene lists read by software from the paper's tables and supplementary files (Rummagene). Names were converted to human gene symbols, whatever the organism studied; row order is not kept.

Column: 41467_2021_25929_MOESM5_ESM.xlsx-WT_lgEVs-Unnamed_2
Caption: Supplementary Data 3
Genes (990): SH3GL1 PRPF40A ARF5 SERBP1 PCBP2 HDAC2 HNRNPF APP RANGAP1 POLR2B ACP1 H1-0 RPL10A RPL4 COPS2 TMEM33 H4C1 YWHAH TCEA1 VDAC1 DNAJA2 SRSF7 GART TXNL1 IPO7 BANF1 YWHAQ AK2 BZW1 ACTN4 CORO1C TRA2A AHCY DDX39A DNAJA3 IDE ATP5F1A OXCT1 MYO1B CSE1L ANXA4 P4HB P4HA1 FARSB LUC7L SKIC8 PDHB SNX6 TOMM70 RBM47 SF3B2 PSMB1 SCRIB UBA2 SRSF2 HSP90B1 HMGB2 PPL HINT1 TPM4 PPP2CB TOP2B EGFR RPL28 GLIPR2 NUDT21 ACSL5 VAPB ELAVL1 PSMD7 P4HA2 ERGIC1 ITGB4 SPTBN1 H3-3A EIF5 DDX1 DUT RRBP1 SLC3A2 HDGF CPNE3 KPNA3 DNAJC13 EEF1D RBM25 TMED7 PSMC4 LUC7L3 CAPZA1 PSMD14 AP2M1 RPS21 GNAS TLN1 SEC23IP GLRX5 BUD31 SH3GLB1 AIMP1 LAMTOR2 SUCLG1 PSMA7 TM9SF3 RPL15 UBA1 ERH STIP1 IQGAP1 PABPC1 PSMC3 SNX2 TMOD3 NEDD4 PSMB7 RPS5 MYH14 RBBP4 XPNPEP1 RAP1B DPY30 SURF4 ABCB7 FIS1 SUB1 AK3 PDS5B CSNK2A2 HADHA RAB14 EIF3J EZR CLIC4 TGM3 PSMD11 TNPO3 DYNLL2 GAPDH RPLP2 MYO18A LACTB TARS1 FTH1 RPL23 ERP29 EPRS1 AIMP2 SFPQ LAMB1 RALA RPSA BAG6 EHD4 OAT RPL31 NAT10 NUCLEOLIN KIF14 GSK3B NAPA EIF5B RAB11FIP5 STOM RPL32 SACM1L TM9SF2 MYL6 FAM120A ANXA7 WDR12 DARS1 HPRT1 MCM6 CDH2 PITRM1 ACADS EIF2S2 ITPR3 CNPY2 CFL2 ARL8B EPS15L1 SRI NFKB2 RHOA ALDH18A1 MYH10 MDH1 FLNA MDH2 ATP5F1B RPL37A GNB1 RPL9 GMDS RPL17 SDHA ARHGDIA CAPG HNRNPR PSMA6 LDHA LASP1 ACSL4 LMNB1 RTRAF TWF1 AARS1 COMT PMPCB KHDRBS1 SQOR PLOD3 CKAP4 RPL27 ACTR1A CANX OTUB1 CAD PMPCA CRKL KIF2A PCMT1 HGS ATP5F1C ATIC SMARCC1 RPL7 RPL13A TNPO1 GFPT1 BUB3 CAVIN1 TMEM43 PDIA4 RPS23 DNAJC2 SKP1 CDC42 BAIAP2 SNRPD2 RPS14 RAB18 SEC13 EIF3E HNRNPAB S100A6 RUVBL1 RPL8 SLC25A3 TJP1 HSPA4 PYCR2 SF3B1 DSP SHMT2 PRPF6 RCN1 RPS24 CNN3 DNM1L STAM TOMM40 ARF6 PEA15 GCLC PKM LAP3 NNT ATP6V0A1 ATAD1 FUS KTN1 SSBP1 PTGES3 UCHL3 TES CALU PKP1 ITGA6 KPNB1 TIMM44 CARHSP1 LUC7L2 RAB2A DHX15 RPS12 ELOC AP1G1 TSN MAP3K20 RPS19 CD151 PDLIM7 CCT8 PITPNA USP14 DDX5 EIF3H SEC61A1 TALDO1 PHF5A KRT2 RPS20 RPS3 SLC25A6 NUP205 IDH2 YWHAZ ME2 RARS1 GRPEL1 DSG1 UBAP2L ATP5PO NIBAN2 NIPSNAP1 DNAJB1 CCT2 SOD2 CRYAB RDH10 EIF4H HNRNPA0 RAB1B NSUN2 GSPT1 ITGB1 CACYBP ERMP1 RTN4 PDIA3 TKT SPCS2 DNAJA1 VIM KHSRP EIF4E RPS11 PSMA1 NOP56 ADH5 CMPK1 FUBP1 MARCKSL1 RPS25 KIF5B PRDX4 ALDOA ETFA MTAP ARPC2 CFL1 NME1 UBE2L3 PFKL AIF1L RPS8 UBE2N TOP1 PSMC5 UBE2K IDH3G TOMM22 WDR1 DCTN2 SCAMP3 FKBP1A ABCC1 PSMD8 SSRP1 TMEM167A RCC2 CAV1 ANLN EIF3A DRG2 DLD RPS3A SH3BGRL2 MRPL12 TPD52 RPL3 MYO5A EHD1 IGF2BP1 CSDE1 RHOG RAB21 CAPN5 DDX18 PRPF8 AFDN ALDOC AKR1B1 NDUFV2 SNRNP70 ATP6V1B2 SRP72 QDPR KIF23 CASP14 PRDX1 PLOD2 NOP58 ABCF1 CAPRIN1 ERLIN2 CAPZA2 FXR1 EIF3G AZGP1 UBQLN2 U2AF2 GLG1 HNRNPUL2 HK1 MCM2 SNRPD3 PSMB6 TAGLN2 LLGL2 JUP RPL24 MYH9 TRAP1 PPP2R1A POR SF3B3 BCAP31 MYO1E PSMD3 BIN1 CHD4 SRPK1 PSMD4 ACOT7 CAPN2 SLC25A5 CPSF7 TMCO1 IDH3A SDHB RPN1 SSB NDUFS1 TXNRD1 TECR GCAT RAB5A RPL38 GSR CBX5 MCM3 PCBP1 COPS4 COPB1 CCT6A PRKCI DHX9 EFHD2 TGM1 NUTF2 PSMC1 ENO1 CTTN RPL23A NDUFV1 RAB10 PDCD6IP DDOST SYNCRIP GET3 BAG2 HNRNPA2B1 NARS1 SHTN1 PA2G4 GNAI2 SRPRB HACD3 DSTN PLS3 SRP68 ROCK2 PRDX5 ACTR3 NAP1L1 SEH1L MME RBM14 COLGALT1 GNAQ PCNA NDUFS2 HSPA1A EPB41L5 UGGT1 NCLN CAND1 SNRPD1 TPP2 YWHAG SAMM50 TUBB GNS MTHFD1L SLC25A11 GPD2 EXOC4 NLN CYFIP1 SORBS2 SMC1A VDAC3 NONO RACGAP1 ARPC5 PURA VDAC2 CBX3 IGF2BP2 TFRC FKBP4 HNRNPDL UPF1 PTBP1 DDX17 MYO6 BAZ1B RPS16 HYOU1 GNB2 ABCE1 AHNAK KPNA4 PSMD6 EIF4G2 CDC37 PLS1 EWSR1 HNRNPD EIF3F PDHA1 AGPS CAPNS1 HADHB PDHX OGDH ATP1A1 STRN GPT2 SRC DNM2 SRSF1 PSMA3 VPS35 RNPS1 ETF1 PAICS ARPC1B USP5 PRDX2 GLYR1 PHB1 BCLAF1 TIMM13 EIF3D TMED10 ZMPSTE24 DLG1 TXN NACA DYNC1I2 RAB5B RPL35 PSMC6 YBX1 CCT3 NUP62 SLC25A12 HNRNPH1 TPM3 NSFL1C SF3A3 NUP155 FN1 HK2 DYNC1LI1 CBX1 RPL13 RACK1 CPOX PSMB3 RPS15 ANXA1 SNU13 LGALS3 AIFM1 ABCD3 FBL OLA1 SNRPE ELOB TPI1 EIF3B SND1 VCP MACROH2A1 NAA15 HSD17B4 RAB35 MYO1C ACTN1 ACOX1 LONP1 CSRP1 HSP90AB1 TRIM28 PIP RPL11 STT3A LRRC59 SMC3 FEN1 VAT1 EMC2 GOT1 PGK1 CCT7 RPL22L1 RPL12 HARS1 PHB2 CCT4 RPL18A SEC31A NUDCD2 CPNE1 SEC11A MCM7 FLNC HNRNPM CTNNB1 MAP1B PTPN11 XPO1 TUBB2A PEBP1 SEC22B PSMA5 UBL3 RUVBL2 G3BP2 VARS1 MTHFD1 RPL22 EIF3I ARPC3 VPS29 GDI1 CTSD SDCBP U2AF1 RPL27A DLST PCK2 METAP1 FLOT2 RPS15A RPN2 HSPA4L PTPN1 PDIA6 PPA1 EEF1G RAB22A CNDP2 SSR1 C1QBP MAPRE1 ACO2 PPIA TMED9 GMPS DAD1 HSPE1 UBE2I CARS1 IQGAP3 SLC2A1 HSPA9 CSTA CTPS1 DYNC1H1 COPA DCTN1 CYB5R3 SEC23B YWHAB ACTR2 TUBA1C CCT5 RTN3 HM13 CD2AP MAT2A CAPZB SEC61B HMGCS1 PPP1CA DSC1 GANAB IMPDH2 CRK COPB2 LSM14B DCD CALM1 TJP2 PPP1CB TUBB8 NRBP1 PGD IPO5 SFN RPS9 EIF3M RRAS2 PFN1 RPL35A PRMT1 CHORDC1 KARS1 RPL18 DPYSL2 HSPD1 RPL5 FAU FARP1 PAK2 PDCD6 ILF2 ACTG1 DNAJC5 SNRNP200 PSMC2 PHGDH ABCF2 HNRNPL CYC1 GCN1 RPS2 HSPA8 FLOT1 RPS13 SERPINH1 SHCBP1 PPID PSAT1 OSTF1 RPS18 DDX39B DUSP3 CALD1 SRSF5 UMPS ATP1B1 THBS1 RPS27 CSTF1 FASN PSMA2 SPTAN1 ATL3 VCL ATP2A2 POLR2A FAR1 EPHA2 SNX9 NPEPPS AP2A2 ASNS DBNL MCM4 GDI2 IMMT CLIC1 RPL7A STK3 STUB1 TCP1 SCFD1 DPP3 SNX3 SLC25A24 ILK NDUFS3 HNRNPH2 RPS7 ANP32E ACADL TRA2B DNAJB6 NUCB1 TPR GLS TXNDC5 RPS6 HNRNPU COPG1 STRAP PPIB CAMK2D EIF6 FSCN1 ESYT1 AP2A1 SEC63 RPS6KA3 LARS1 TUFM AGRN UQCRC1 HNRNPLL S100A11 RBM8A EIF4A1 CTNND1 EMC1 TINAGL1 PAFAH1B2 MYOF ANXA5 NMT1 ALDH7A1 SMARCA5 LGALS1 RPL30 MTCH2 HNRNPK IDH3B PLEC RBBP7 MARK2 ATP6V0D1 ARPC4 RBPMS RAB5C STX7 BTF3 PRKAA1 GSN AHSA1 RBM39 ETFB MTX2 CDC5L FLNB PURB PRKCSH RDX LAMTOR1 NUP93 YWHAE PRPF19 EIF4A3 DDX6 ITGAV SBSN PSMD1 MANF PSMA4 RAB1A RPL6 G3BP1 CHMP4B CALR CS ACSL3 STT3B SRM DDB1 HSP90AA1 ARL3 TUBA4A KPLCE PRDX3 TSG101 FH ATP6V1E1 RPL14 EIF4G1 FUBP3 PPP2R2A EFTUD2 CAP1 HNRNPA3 ACLY HSPH1 RTCB YTHDF1 S100A10 SUCLG2 DNAJB11 HDAC1 RCN2 GNAI3 TPM1 PSMD2 AFAP1 ATP6V1H PREP RAB6A RPL36 UTRN ARCN1 PAFAH1B1 GOT2 ADSS2 ATP13A1 PRDX6 UGDH STOML2 USO1 RPL19 HSD17B10 EIF3L ANXA3 ILF3 HUWE1 LETM1 NPM1 MCM5 MSN ERP44 DDX21 PGAM1 PLXNB2 KPRP LAMA5 LMNA SLK NRAS NOP2 RAB7A CAT MYO1D EEF2 MAPK1 CDK1 SNRPF DLAT ALDH2 EIF2S1 CUL4B TARDBP CLTC TUBB3 EDC4 PSMB5 HSPA5 RPL34 DBN1 RANBP1 TOP2A FKBP2 CSNK2B EPS8L2 CTNNA1 TMPO MATR3 RAN TMED2 ANXA6 FLII LSM8 HDLBP ABCC4 VPS26A FXR2 ATP6V1A CIT SORCS2 AKR1A1 PDCD11 UCHL5 ARG1 PUF60
